Paper: PMC10022186
Source: Rummagene, which extracts columns of genes from supplementary tables. Genes are given as human symbols even where the study used another organism, and not in the table's order.

Column: 12967_2023_4060_MOESM1_ESM.docx-2-Name
Caption: HCCLM3, Huh-7, and Hepa**1**  Additional file 1: Table S1. Sequences for shRNA induced knockdown. Table S2. Antibodies for western blot (WB), immunohistochemistry (IHC), immunofluorescence (IF), and flow cytometry (FC). Table S3. Primers for qPCR. Table S4. Statistical analysis. Figure S1. Influence of basic characteristics of tumor on Treg/CD8+ T cell ratio. A. Comparison of Treg/CD8+ T cell ratios in different tumor number groups. B. Comparison of Treg/CD8+ T cell ratios in different pathologic grading. C. Comparison of Treg/CD8+ T cell ratio in HBsAg+ and HBsAg- group. D. Correlation between Tregs/CD8+ T cells ratio and tumor size. The data represent the mean ± S.D. Mann–Whitney U test, Kruskal-Wallis test or spearman analysis were used for statistical analysis. *P < 0.05; **P < 0.01; ***P < 0.001. Figure S2. Correlation between the expression of DAPK1 and IL-8 in HCC. A. Spearman correlation scatter plot of IL-8 and DAPK1 mRNA expression in HCC; the rho value of the spearman after purity adjustment was used as the degree of correlation. B. Expression of DAPK1 in < 5000 cells/mm2, 5000–6000 cells/mm2 and ≥ 6000 cells/mm2 groups; Image J was used for quantification; Scale bar, 20 µm. The data represent the mean ± S.D. Kruskal–Wallis test was used for statistical analysis. *P < 0.05; **P < 0.01; ***P < 0.001
Genes (19): TGFB2, IL10, HIF1A, EGF, PFKFB3, IL11, TNF, IL6, IL1A, IL7, IL1B, PDGFA, DAPK1, TGFB3, PKM, VEGFB, VEGFA, VEGFC, HK2
